Paper: PMC6741777
Gene lists read by software from the paper's tables and supplementary files (Rummagene). Names were converted to human gene symbols, whatever the organism studied; row order is not kept.

Column: v1.xml-Table_1-PRMTs
Genes (7): PRMT1, PRMT2, PRMT3, PRMT6, PRMT7, PRMT8, PRMT9

Column: v1.xml-Table_4-PRMT_type
Genes (5): CARM1, PRMT1, PRMT3, PRMT5, PRMT6
